Gene lists read by software from the paper's tables and supplementary files (Rummagene). Names were converted to human gene symbols, whatever the organism studied; row order is not kept.

Genes (5): ALKBH5 FTO IGF2BP1 IGF2BP2 METTL3
Column: fmed-10-1247690.nxml--Target
Caption: Therefore, chemical modifications of RNA have the potential to be used for targeted therapies (**Table 1**)  Possible drugs and small molecules in targeting m6AMETTL3FTOALKBH5IGF2BP1IGF2BP2YTHDF

Paper: PMC10569431
